Paper: PMC12347849 (part 1 of 2)
Gene lists read by software from the paper's tables and supplementary files (Rummagene). Names were converted to human gene symbols, whatever the organism studied; row order is not kept.

Column: mmc1.pdf-2-ENSG00000132693
Genes (97): C4BPA, PCDH17, F13A1, TMEM252, HAL, FAAH2, CCL20, ST6GAL2, TCEAL7, CD55, ABCG1, NR4A2, HS3ST5, IGFBP1, IRX3, SLC22A23, BMP6, ARHGEF38, ADGRL4, GALNT15, LRFN5, HAP1, CEMIP, NCMAP, ID4, PCSK1, THBD, TSPAN8, RASD1, NR1H4, FGA, APOB, GPAT2, PDK4, FAM177B, SLC15A1, EIF4E3, CYS1, CLEC4E, SLC7A2, CSGALNACT1, NETO1, GDA, FGB, CCDC89, TFPI2, FGL1, LBP, TFPI, FGG, C11orf97, ZIC2, TLR4, SLC51B, KCNC3, FOXA2, HSD17B2, PTGER3, C2CD4A, FOXG1, GNGT1, MFAP5, A2M, RBP4, ITGA9, SLC16A6, HOXC13, SLC18A2, CALCRL, PRRX2, KDR, B4GALNT3, SLC1A1, SLC17A3, NEB, ABCA6, VAT1L, DHRS9, VNN1, CHI3L1, ZNF556, CXCR4, ABCA3, GPX3, ZNF521, RETREG1, NR5A2, KCNV1, SOX11, TNFAIP6, ABCA9, TACR1, DNAH5, HLX, DDIT4L, SUCNR1, HOXC5

Column: mmc1.pdf-3-ENSG00000118526
Genes (97): BCL6, POPDC3, TMOD1, GAREM1, GDF7, TMEM140, ERBB3, CHST7, DLGAP1, CTXN1, ARID5B, C2CD4B, FLACC1, MYCN, C15orf62, EPHA4, SLAIN1, LRRK2, STK32A, BCL2L10, MAOA, MTMR7, SGPP2, NBPF20, IFFO1, SERF1B, GJA3, TAMALIN, RCAN3, IL6R, CHGB, SGIP1, ACSL4, TBL1X, RIPOR2, IGF2, KCND2, ACVR1B, TBXAS1, CD1D, CYP27A1, GPR179, NDN, SPRY2, ARG2, PURG, HID1, GPC4, DNAH7, ABCA4, CD69, CPT1A, COL25A1, HMOX1, GNAI1, TRIB1, NALF1, TMEM45B, DDX52, GABRE, ATOH8, STC1, C6orf141, SERINC5, SPTLC3, MALL, GPRIN3, GABARAPL1, CXCL8, CCL7, NFKBIZ, SHROOM3, GNG11, SLCO4A1, EFNA1, PDE9A, LURAP1L, CAMSAP3, RASGEF1B, GRAMD1C, PDPN, SPSB1, SHOX2, RSPO3, LSAMP, LCA5L, DSC3, CDKN2B, RPS6KA6, DEPTOR, TNFSF10, DYNLRB2, HEY1, C2orf15, TST, KLRD1, C2CD4C

Column: mmc1.pdf-4-ENSG00000214967
Genes (100): SPRY4, MOB3B, CTDSPL, ARRDC3, BMERB1, GJA1, HMGA1, SLC47A2, BAIAP3, RIPK2, TM4SF1, HOOK1, MGLL, IFNE, SHC2, KDM7A, FOXO1, NNMT, SLC45A4, SESTD1, BKGD, CLDN1, TCP11L2, SIPA1L2, SOX6, ERBB4, EPHA7, CLCF1, NAMPT, GYG1, ANGPTL4, GPR137B, TRIM66, SLC7A11, PPFIBP2, RDH10, TIPE3, ADAP2, PTCH1, NPAS1, CLDN3, SACK1B, RNF19A, NUDT7, GCHFR, CMTM8, SYBU, GCNA, ARSG, OSGIN2, NRG2, CLBA1, PRXL2A, CDH6, PIWIL4, SLC45A1, LRRC37A3, INSYN2B, VN1R1, PPM1E, SOCS3, SAT1, SERPINE2, TCEANC, SERPINI1, CREBRF, USP53, VLDLR, CCDC183, CBS, SMPDL3A, NFIL3, PPP1R3B, CXCL1, IFNLR1, SERPING1, TMEM47, LRRC73, SLC38A2, EGR1, JCAD, FBLN5, ERN1, CPD, PITX2, RIMKLB, AVIL, MFHAS1, CCNJL, ACADSB, PRDM6, SHISA2, CDYL2, MT1X, TSPAN12, IGF2BP1, ZNF503, ST8SIA4, MSRB1, ENTREP1

Column: mmc1.pdf-5-ENSG00000181019
Genes (97): ERRFI1, CDC42SE2, ALDH2, PYGB, ZFP36, NCOA7, PLPP2, MAL2, ANTXR2, SINHCAF, PLEKHA1, ZC3H12A, CERK, ST3GAL6, KIF9, SPMIP1, ETV4, HOXD11, MMAA, CNR1, IGSF10, MXI1, MYL5, FAM8A1, ATF4, SQOR, RAB3D, RNF217, GPAT3, MAFK, NIPAL3, TFRC, PRKCH, CA5B, ANG, AKAP12, TBX19, PIM1, ARSL, TRPS1, STX1A, PHC2, SLC5A3, PAQR5, IRF2BPL, TMEM88, JMY, MTARC1, KLF6, NPIPB13, PSTK, MTHFR, ITGB8, CASTOR2, CFAP54, FNIP2, ENTPD3, ADAM23, CMTM7, RSPH3, MERTK, IDUA, CFAP58, FOS, ZBTB10, TNFRSF10D, ZBTB16, DYNLT3, BEX2, BCR, BCL2L11, ELL2, PDE4D, ID1, ARHGEF28, E2F5, GATA6, ATP7B, ALDH3A2, IL4R, TTLL12, NT5E, MITF, DNAAF3, TSPAN14, MFSD2B, GRK5, INO80B, FRMD4B, UPP1, GAB2, MECOM, PLD1, BET1, SPRED3, CCDC71L, CYP1B1

Column: mmc1.pdf-6-ENSG00000157796
Genes (106): CTTNBP2, ARSD, RNF145, LEPROT, DRC3, MAPRE3, ZHX3, MTRR, WDR31, IRAK2, ZNF397, FAM107B, ERMAP, RERE, PRKD1, CEBPD, ATP11A, SEC14L1, RAB9A, FZD4, MOSMO, KPNA5, ATP6V1A, ZNF19, JUP, ZDHHC14, SLC39A14, TEP1, ATP6V1C2, ACSS3, TOM1, CTH, EPS8, TRAM1, ANXA4, FOXP1, OSGIN1, PLAG1, RAPGEFL1, BBS12, SNX25, CC2D2A, SNX9, C1orf115, ZFAND5, RAB3IP, C1RL, MIOS, LPCAT1, MAML3, GOLPH3, GOLT1A, CFAP69, GCLC, BORCS7, TMEM232, ENDOD1, LPGAT1, ABTB1, SLC67A2, SPRY1, SAMD14, TPCN1, MLYCD, ASB13, NPIPA8, PSAT1, PNRC1, RAB43, ACAA1, KCNK1, JUNB, GPRC5C, GPR146, ERC2, CTSF, STEAP1, MPST, NOVA1, C17orf100, MIDN, SH2B2, PSEN2, KLHL21, CBR4, PRRG1, ACADVL, DUSP6, TGIF1, DNAH1, MT1E, SPINT1, GEMIN8, AUH, TMEM41A, FOXO4, NOXA1, TBX18, OFD1, TMEM150A, DUSP1, TXLNG, EFNA5, FBXO33, SLC18B1, ACAA2

Column: mmc1.pdf-7-ENSG00000121350
Genes (103): TRIM13, HMGA2, CCNDBP1, SGSH, KHNYN, DUSP5, KCNJ14, WDR45, CNNM3, P2RY11, SAYSD1, KIAA0825, SECISBP2L, KLF5, PTGER2, ST3GAL1, RALGAPA2, ZNF862, PDE8A, DBNDD1, HBP1, ACP2, CTC1, SYAP1, STRADB, PUDP, SQSTM1, ETV1, IGIP, CFAP36, PC, PRR16, DISP1, PCMTD2, HIVEP2, SLC20A1, DHRS13, ALDH6A1, STXBP4, MZF1, EXOC6, PTP4A2, FNDC4, AHCYL2, EIF1AX, GDPD1, TMX4, TXNRD1, FUT4, NBPF10, HIF1A, DOCK5, PPP1R9A, ZRSR2, ANKRD42, ATP6V0E1, ARL6, ABCC5, STX3, CLEC2D, HDAC5, FBXO2, KLF3, CCDC30, NAB2, CLUH, RETREG3, POMT1, SMURF1, PHF8, GLCCI1, ZNRF1, NPIPB11, MYLIP, LRRC24, CTDSP2, RIOX2, CLDN12, STEAP2, CTBS, KIFC2, SCYL3, FURIN, CAPZA2, SLC35D2, PPARA, TMEM80, PHACTR1, UGDH, SPATA2L, UGT2B7, CEBPB, ZNF276, EXD3, FMNL2, CACFD1, PCED1B, CHCHD7, CSGALNACT2, KICS2, TSSK6, ACO1, FGD6

Column: mmc1.pdf-8-ENSG00000095303
Genes (108): GPR157, LIPT1, MTMR12, CRLS1, TTC38, SSBP3, CYB5R4, NAPB, MGAT4B, VMP1, IL17RA, NPIPA5, ADGRL2, CRELD1, PLPP6, TOP1MT, MAFF, TRAK2, SLC33A2, PGM2L1, CIPC, SRSF8, CARS1, PCNX2, APRT, POLD4, ARHGAP29, PON2, PGBD4, BEND7, TPRG1L, CAPRIN2, ZNF837, MVP, PRKAB1, FYRD1, LIG4, IER3, SECISBP2, AP5Z1, RICTOR, MAP1LC3B, SERPINB8, PCCA, ATP6V0A1, NTHL1, DENND10, PCMTD1, HEBP2, HOMER1, DENND6B, STX7, AGO2, CTSB, GRAMD1A, ZNF33B, ACVR2B, SLC4A7, KDM6B, CLIP3, CEP19, LPIN2, BBS10, GCC1, STK39, FAM219B, SLC38A1, ERO1B, CLDN23, BLOC1S5, ZNF771, NSUN4, WASF3, CASP4, C2orf81, DYNC2LI1, PSEN1, C9orf72, FAM89B, POR, FGFR1, GPAT4, UBALD2, RPUSD4, PKP4, PFDN4, CYBA, SBNO2, ISCA1, AKAP3, GPR155, FAHD1, PNMA1, CPEB4, DUSP28, BTBD3, ZCCHC2, RB1CC1, DGKQ, WASHC4, PPP2R5A, ZNF281, SYNGAP1, ETFDH, PEX19, LACTB2, INPP5K, WBP1L

Column: mmc1.pdf-9-ENSG00000139636
Genes (108): ZNF425, DCAF6, GLRX, AP1AR, PAWR, LRRC27, TMEM132A, GSTZ1, NPHP3, TEX9, RMDN2, CBX7, DDI2, HSBP1L1, PDPR, TBC1D8, SMIM14, TBC1D19, BICRAL, PCGF1, INO80D, ZNF277, MAP2K7, FLOT2, IER2, PLPPR2, POLR3H, MAFG, BRD3OS, RASA3, SNX29, ETFBKMT, ZFHX2, SETD6, ABRAXAS1, GSKIP, LMTK2, AIMP1, PIK3CA, SKIL, ARFGEF3, KBTBD3, MED9, COX19, ANTKMT, AGTRAP, KIF2A, ZFP41, CCDC126, PNPLA4, SERINC1, FBXO30, AFTPH, COG8, TSPAN15, NOP53, ZBTB38, MTM1, GALNS, ANKS1A, ABITRAM, RALGAPA1, SLC35A5, FSD1L, CCDC127, PGPEP1, ARMCX6, PPP1R16A, MAP3K5, MOAP1, MYO10, BORCS5, DNAJC24, DZANK1, RABGGTB, NBPF12, ZFYVE19, PPAN, EHBP1L1, LYPLA2, ABCC10, KLHL24, UBE2D4, RAP1A, GDPGP1, SCAND3, OCLN, KIAA1958, IFRD1, HADHB, SLC25A33, PUM3, MAPK14, ERICH1, ZNF582, SLC38A7, UBAP1, RXRA, SGTB, ASB6, OGFRL1, VPS13C, HIPK3, PNPLA2, HSPBAP1, CLCN3, KDM5C, MCL1

Column: mmc1.pdf-10-ENSG00000124802
Genes (105): REEP5, BCDIN3D, DUSP18, ITPRID2, FERMT2, SRD5A1, IFT140, AK3, USP38, LAMTOR3, CMTM6, SH3PXD2B, SYS1, FBXW8, UBXN2B, EIF1, FAM78A, B4GALT5, LMBRD1, YIPF1, MRRF, SLC27A4, CASP9, RWDD4, CCNI, RNPEPL1, SEC11C, APPBP2, CORO1B, NFE2L2, KCTD21, NBPF19, PSKH1, BCAP31, RNF41, HTATIP2, BACH2, PTGES2, TOLLIP, CHMP4C, A4GALT, LYPLAL1, ABCD4, IFT56, NCOA2, TMEM250, DAAM1, DDX3X, CD63, CYB5D2, SERINC3, PIGM, KDM6A, MIPEP, MAP9, ITGAE, COQ8B, UBE4B, DDX51, FBXO41, WDR26, OSMR, RGS17, PDZD8, UNC119B, LYSET, MT2A, APPL2, DNAL1, ZNF235, ECH1, FTH1, STRN3, USP27X, TRMT6, CBX8, TUT7, MTFMT, NFAT5, CHM, YPEL3, ANKRD13D, TPST1, CHD2, FNBP1L, MAVS, RNF170, LIMS1, POLR3E, METTL9, ATP9A, TMEM181, NBPF11, BTD, ARL15, ZDHHC23, AP1S2, CLPX, PTPN3, IFT88, SELENOS, SWSAP1, PINK1, UBN2, FAM13B

Column: mmc1.pdf-11-ENSG00000260852
Genes (110): SLC26A11, ZNF785, TPST2, ZC3H11B, H6PD, MICU3, DLG4, KLF12, PLXNB1, KLHL28, SPATA24, SACM1L, MTMR3, GPX4, ARMCX2, CFAP97, CCNT2, SMG5, LRCH3, IGBP1, TMEM81, TRAPPC2, KLHL2, ELL, AFDN, C12orf76, PGLS, DCUN1D2, FAM117B, ITPKC, KRCC1, ERGIC1, SHMT2, CAAP1, PBLD, PAFAH2, WDR35, KIF3C, AGL, HOXB2, LMLN, KIAA0930, VWA5A, MOB2, SLC35E3, SPRED2, MBD6, NUDT9, TBC1D14, BEX4, ZNF581, TRIM4, PUS1, CISD3, CFAP410, TMEM38A, MGST1, SYT11, DHX40, FAM222B, SOAT1, CLN5, ASAH1, BBS2, ZFX, TARS3, COG2, SPRING1, SSNA1, PAPOLG, E2F6, TMEM135, RASSF8, TANK, ANKRD46, DELE1, GAB1, UBXN6, ZNHIT2, ZNF334, KIF3B, TSNAX, MRPS28, PPP2R3A, NR4A1, PPP1R11, MCAT, TMEM134, SLC38A9, RPRD1A, DRC4, TMEM245, EXTL3, DBN1, HMGCL, SACK1G, CD59, TMEM102, HEMK2, SCAMP4, TMEM106B, ASMTL, CERT1, VTI1B, PRMT3, SERGEF, CDC42SE1, SIK2, CYSTM1, ZBTB37

Column: mmc1.pdf-12-ENSG00000171490
Genes (111): VPS41, VPS9D1, FHIP2A, PITPNA, ZDHHC24, CHMP1B, FBXO38, PIGG, FAM174A, RRP12, CRY2, SLC6A8, FAM234A, CDIPT, NPC2, KLF9, TMEM192, ENTR1, NAT9, CDK17, DENND4C, PNPLA8, AXIN1, NOP16, MTF1, CDK20, MINDY1, IDS, STRAP, NOB1, ATMIN, MNT, SEMA4C, ZBTB26, ABHD6, TRIM52, KIAA1191, LTBR, ZBTB34, ZDBF2, KIF3A, TMEM164, ENTPD6, LIN7C, ELK4, ENTPD5, WDR73, RSL24D1, LAMB1, PEX5, TTLL1, IDE, VEZT, WDSUB1, ARHGAP12, ATE1, CLIP2, TMED5, FBXW9, KCTD17, RNF123, FKBP1B, FPGS, R3HDM4, SNX18, TMEM183A, PTCD1, SERAC1, EPN2, YIPF3, SLC35E2B, CD2BP2, RUFY1, ATP6V1C1, FAM241A, CAPN5, S100A16, USP9X, DPY19L3, FUNDC2, PERP, DZIP1, MSANTD4, IBA57, AMIGO1, RNF7, UMAD1, ZCWPW1, PTPRE, DMAC2L, LRPAP1, TOR4A, ETV5, PDHB, TFB2M, LTA4H, MRM1, SLC49A4, ING3, ARHGEF12, ZZZ3, DPH3, FYN, ZBTB49, CD9, IL6ST, DNAJB9, TPT1, SUMF1, EZH1, PTPN12

Column: mmc1.pdf-13-ENSG00000147457
Genes (108): ELP2, XKR8, CSNK1G3, ZNF580, SH3BP4, PHF21A, INTS10, SLC8B1, CHPF2, DESI1, GSPT2, ATG2B, OXSM, POLR2M, STOM, LARP1B, ATG4B, SNAP23, TMEM222, ARF6, NCEH1, DHX37, CREG1, SLC35A1, SLC35G2, RALA, FZD7, BCAR1, CRBN, CAMTA2, COMMD9, SNX14, PLEKHM1, CD44, MAF1, FBXO31, CLCN5, ZFAT, SYF2, LZTR1, IRF2, PTTG1IP, ARID3B, ZNF688, RTN3, ZDHHC21, IMP4, DDX59, XIAP, ARL10, GRAMD4, WIPI2, PLA2G12A, ZNF33A, OGFOD3, GABARAPL2, SIRT7, SPIN3, AP3S2, TARS1, VPS28, ATXN7L3B, LANCL2, TBC1D15, KDM5B, NCBP2, SLC25A4, LRP10, TWNK, ALG3, NBN, RPS6KA3, ZNF197, AMD1, DNAAF9, TMEM50A, GARS1, PRKAR2A, UTP25, RPS4X, TGFBR2, PLBD2, HSD11B1L, TRMO, NRBF2, DNAJC25, TMEM38B, TECPR1, ZNF516, USP47, CSKMT, ESRRA, TSEN2, PEX7, NDFIP1, ATG2A, GNPNAT1, PGAP6, NCOA3, CPNE3, TK2, HRH1, STRBP, BRD2, LGALS8, CHRNB1, CCDC82, FARP2

Column: mmc1.pdf-14-ENSG00000261609
Genes (111): MRPS35, MYADM, SETD7, IMPA1, NARS1, DNAAF2, LRRFIP1, ERLIN2, SLC33A1, TGFB1, MARF1, CNIH1, SH3GLB1, CSNK1D, UNKL, GDE1, BLTP2, ARMC7, SLC38A10, FEZ2, EDEM3, PEX11A, RBAK, LRRC41, RANBP10, UQCC6, ORC4, NARS2, PEX12, EIF5, RDH14, GET1, FIG4, YIPF4, NIPA1, TBC1D17, TKFC, ARHGAP39, TMEM87B, CCNB1IP1, RASA2, ACTR5, SIRAL1, WDR44, GK5, MAPKAPK2, NECAP2, DUSP22, MIEF1, CEP126, OSBPL2, EIF4G3, ZCCHC14, ZC3H10, PLXNA3, PKD1, STAT6, IP6K1, RPF2, COL18A1, IRF6, TOGARAM1, TRAPPC8, TOR1AIP2, MET, ARHGEF5, KBTBD2, PITPNM1, ZFYVE27, SNX4, ABHD13, SOCS7, VPS33A, DDX6, THAP8, UBOX5, IKZF5, ZSWIM1, WDTC1, CYB561D1, SFT2D1, USP12, NLK, SLC4A2, PNPLA6, G6PD, PTDSS2, DCAF7, PGS1, PIEZO1, ALDH4A1, KCTD2, SURF6, GYS1, ALPK1, NBR1, STK16, SETD4, CYP2R1, UBE2B, CHMP4B, FXR2, TMEM167B, GGN, RALBP1, SLC35H1, PLEKHM3, TMEM115, NCKAP1, MCOLN1, DNAJB6

Column: mmc1.pdf-15-ENSG00000119537
Genes (112): ATXN7L3, RAB11FIP3, IQCE, AMMECR1L, MLST8, NBEA, DEXI, ZNF24, TMED3, TRAPPC11, CIB1, NAA50, RMND5B, SLC11A2, KDM3A, RBM45, YBEY, SPAG1, ECSIT, ZER1, FBXO3, MKRN1, MTERF4, TTLL4, DDX1, LUC7L, BRCC3, SETD1B, AKAP9, MRPL45, GRINA, FBXL20, SLC25A51, TNIP1, NCBP2AS2, DVL1, SLU7, SLC9A8, GPR108, CXorf38, SWT1, NKAPD1, RHBDD2, WDR55, TXNDC12, ABHD18, TSFM, RNF103, TMEM170A, USP42, NDUFS1, GATC, PKIG, CTTN, PIN4, XRN2, STRIP1, TNFRSF1A, SORT1, DNAJC16, C8orf82, TMEM33, SPPL2A, ZNF544, FBXL15, HS1BP3, ALAS1, ZNF524, CACNB3, MINDY2, KIFC3, EMC2, RETREG2, TRAF6, EMC3, PPP3CC, AFG2B, TCTN3, MATCAP2, NCK1, SH3BP5L, ZSCAN32, KIF13B, PLRG1, SPRYD3, GRPEL1, GSE1, TMEM184C, SMCR8, SRPK1, SLC75A1, PHF23, ATF7, PLD2, SLC25A23, UTP14A, PARS2, AIG1, CDC42BPB, SMIM10L1, NIBAN2, ZNF778, FBXL4, TRIQK, ADSS2, LEPROTL1, AVL9, DAZAP2, MAT2B, ANKRD37, SNX33, KLHL9

Column: mmc1.pdf-16-ENSG00000143499
Genes (112): CTSL, BRAP, DALRD3, USP34, UTP3, ZNF696, RPS6KB1, CAMLG, CSNK2A2, CTSA, PTPN2, UBE2R2, TAX1BP1, SEMA4F, XPO5, TSG101, EIF2A, ATG12, MARS2, ECI2, GHITM, HOMER3, KRABD5, ARHGAP5, PIGH, MRPS2, TMEM127, HPS1, ALDH3B1, SLC25A30, POLR1B, PRKAG1, CDS2, ZRANB1, WASHC2C, NOA1, STK17A, TM9SF2, BLOC1S4, KCTD5, PIK3C3, PAN3, TMEM260, MRPL19, BCAP29, SPOPL, NUS1, SCAND1, FNDC3A, ARF3, TPMT, MINDY3, PTPN14, DCAF11, CERS2, ORAI2, NAA16, PEBP1, MRS2, LARP1, LRRC8A, C15orf40, C3orf62, DDRGK1, C19orf44, PGRMC2, JRKL, LDHA, CCDC92, PPP1R3D, PUS3, THAP6, BRWD1, ELOVL4, SCARB2, SMAD3, ERGIC3, ZNF517, PPA1, TOR1B, TSPAN17, HEATR5B, USF3, NOP14, UNC119, DRAM2, OMA1, ARL5A, RRP15, RAD17, DMTF1, MPI, ZNF75D, TEFM, DERL1, RPL22, MCRIP1, CSTB, CDC16, PRKAR1A, DENND6A, CARD19, VPS13A, DPCD, RNF44, CACUL1, ZNF622, RUNDC1, TM2D1, NCBP3, SFXN3, EIF4B

Column: mmc1.pdf-17-ENSG00000138756
Genes (112): PAFAH1B1, LTAP1, MTIF2, SSR4, NSA2, DBT, DLG3, SMAD2, SEC24B, STXBP2, GNPTG, MRFAP1L1, PPTC7, FKBP2, ARFRP1, MAK16, HERPUD2, UBE2Q1, MED11, RAB5A, SSB, MINPP1, KLHDC3, FEM1A, PRKAA1, ARHGEF2, PHACTR4, C6orf120, JAGN1, REXO4, CDC42BPA, CC2D1B, ZFAND1, ING5, RBMS2, MRPL34, ZNF664, EIF1B, HECTD1, BAZ2A, RGP1, CRIPT, STXBP1, FAM168B, SPHK2, NFU1, TRIM8, USP24, L3MBTL3, HEATR6, MTMR4, GNB5, KRAS, AAR2, BRD10, WDR74, WDR48, ATP2C1, KATNIP, PEPD, FRMD8, DPH2, KLHDC4, ATP13A1, CETN2, FBXW2, TMEM185A, ANXA7, NOP2, UVSSA, BMS1, RC3H2, SBNO1, TMEM50B, FBXO9, PSAP, FGD4, EIF2B4, PSPN, ACAD8, MMADHC, SIRT1, DMAC2, DNAJC5, SERPINB1, RAB7A, POLR3D, ALAD, VPS8, ANAPC16, PLPBP, BRD8, DHX35, RHOQ, FNBP1, NECTIN3, STAT5B, TGOLN2, RAB21, SLC37A3, HDAC7, IFNAR1, MIGA1, FUNDC1, RPS28, LRRC1, ZDHHC17, UBE2D1, ARMCX3, IARS2, PRKRA, SHOC2

Column: mmc1.pdf-18-ENSG00000100129
Genes (113): COX11, ARFIP2, ISOC1, RAB10, EIF3A, NUMB, TNIP2, GPATCH2L, AGPS, TMBIM6, ZNF638, DIS3, TSC1, COG7, TRAPPC2L, FYTTD1, TRPM7, DHRS4, SREK1IP1, TSPAN31, PIKFYVE, TAOK3, PAFAH1B2, DHX32, SEC62, DAG1, EIF3E, SLC27A1, CHID1, SLC35B4, CDK9, CSNK2A3, RTL6, UBE2E1, WDR11, MTMR14, VPS51, CAMSAP1, MRPS18A, TBCEL, NAA30, PPP4R2, ZNF148, RAB11A, FBXL3, TTC17, NKRF, GPN2, NDUFS2, RPUSD3, PDCD6IP, TTC1, SSU72, AKT3, ZNF322, C1orf122, ARHGEF3, SLC61A1, TMEM128, AGO3, MAN2A1, TBC1D13, ZNF132, TMED7, MTRF1L, JMJD4, GATB, RPP38, SAP30L, KANSL1L, FBXO8, SFXN4, C2orf42, EPB41L1, SMG8, FCF1, MARCHF8, GATAD1, VAMP3, EDC3, NSRP1, PES1, RPS19BP1, COQ4, CREM, RBM33, TMED8, USP6NL, LRPPRC, PPFIA1, TALDO1, MTIF3, PLEKHA8, KAT6A, KIAA0232, TICAM1, CCDC25, OTUD6B, STX2, ZNF791, LYRM4, PWWP3A, TMEM9B, MEF2D, OCEL1, MLX, HGH1, RPP14, MSL3, PGGT1B, ANKRD52, EEF2, FYCO1

Column: mmc1.pdf-19-ENSG00000137996
Genes (113): C19orf12, TMEM230, PRKAA2, UTP14C, MRPL58, PITRM1, NFE2L1, IST1, DCAF10, MARK2, NGRN, ELMOD2, WDR24, BMI1, NR1H2, TRIM56, SARAF, SLC25A22, ATG9A, MFSD8, DCP1A, TEX261, SMUG1, GCFC2, B4GALT3, WDR37, SAR1A, FTL, PEX16, TBCK, ARMC10, CDK8, KMT2B, BNIP2, SLX9, UTP23, THADA, PLA2G15, RPL5, DNAJB14, VPS25, ECE1, WASL, COA5, BTBD2, MTX2, ZNF446, TFIP11, NKIRAS1, DPP8, ERP29, SMIM20, LIX1L, EPRS1, NCK2, RAB35, COASY, RPL7L1, PTPN9, MRPS18B, PLEKHB2, SPPL3, YIPF6, ZNHIT1, AGO4, TRMT61A, GMFB, ODF2L, VKORC1L1, SZT2, PCYOX1, SEH1L, HACE1, CEP104, RAPGEF1, UBE2J1, VPS37C, SNAPC4, RAD54L2, MFN1, VCPIP1, MARK4, TMEM208, EIF3I, ZMYM5, DPH5, BROX, LDOC1, SLK, ZBTB22, ZNF786, TSC22D4, HIP1R, PDCD6, MAU2, CIRSR, WIPF2, SNRK, KDM1B, ZBTB7A, CREBL2, RBSN, PCGF2, MOCS3, HSF1, PDCD10, CEP290, WDR3, GPBP1L1, SCAMP2, NBDY, TPD52L2, HINFP

Column: mmc1.pdf-20-ENSG00000151502
Genes (113): ARFIP1, PHF3, LRFN3, PDPK1, CBL, PDCD11, JTB, FOXJ3, RMDN3, EIF2B5, HLCS, THOC2, TAF6L, CNST, RNF11, UNC45A, RAB11B, BRD1, OTUD7B, RAB8B, TIMM13, SYNJ2BP, ANKRD40, EID1, C6orf89, ECHDC1, C8orf33, DOCK6, RACK1, NECAP1, EXD2, ATXN1L, MICU2, UBE2H, TBL3, SDHB, KAT6B, TSPAN4, PPP3CB, SLC35C1, PIP4K2C, YES1, FAM120AOS, AREL1, DPP3, MPZL1, EIF2S2, APBB1, RSF1, PPP1R26, CHD6, TYW5, USP19, SETDB1, RPS12, ASB7, CTDP1, METTL26, CYFIP1, METTL2A, UBA3, HIF1AN, CFAP298, SOCS6, GPANK1, ZNF394, MADD, SEPHS2, ZNF264, MRPS31, MAP2K1, MYG1, ANKRD13C, CHIC2, TANGO2, AIFM1, IMPACT, PYCR2, METTL23, ZNF263, LLPH, SPTBN1, TMEM242, HERC4, BET1L, LONP1, ATP6V1G1, TERF2IP, KANSL3, ELP3, EIF4E2, ATP6V0B, YARS2, DYRK1B, MRPL10, IGHMBP2, SDHC, NDFIP2, CSNK2A1, HADHA, BSDC1, REXO2, MYEF2, GNAI3, BCORL1, DNAJC7, HEATR1, BECN1, ACOT8, UBE2K, EIF4EBP2, PIK3C2A, MRPS30

Column: mmc1.pdf-21-ENSG00000127054
Genes (113): NIPA2, OXA1L, EXOC3, TMEM203, DDX27, ZNF740, RNF149, TAF8, DYNLRB1, CLIP4, SUPT6H, RAB2A, INO80, STAT3, DGCR2, SAMD8, TAF7, ALG6, SDCBP, DCTD, RAP1B, TBC1D20, FBXW11, DCAF1, AKT1S1, TM9SF3, SLC25A38, ZYG11B, MBTPS1, ZFR, RUFY3, ZNF48, RAB22A, KLHL5, NCOA5, STX18, HELQ, MCRS1, ZFTRAF1, CTBP2, VPS26C, FKBP8, MIEN1, SPAST, MAN2A2, BABAM2, CTDSP1, LRWD1, TMEM39B, IFT43, POLL, CDC26, VPS50, GOLPH3L, LMO4, RHOG, NOC2L, UBE2Z, PPCS, FAM204A, WASHC5, ATP5F1C, GTPBP6, HNRNPH2, WTAP, SYVN1, CDK13, ACTR8, RAP2C, CLCN7, PUM2, BPTF, ANO10, NT5C2, STAU1, ALG2, ZFYVE9, PHF12, CCDC71, GLYR1, ZC3H15, TBC1D23, PEX26, MOB4, NEMF, PPP2R5C, IVD, KMT2E, POLR1F, PURA, ARAP2, TDP2, BAG6, SPOUT1, DENND4A, CTNNB1, RPF1, MYL12A, CHMP2A, ZKSCAN8, ZNF473, KCMF1, ESCO1, ZC3H13, ZDHHC9, KAT8, GGPS1, DHPS, CNIH4, DEF8, FADD, ARFGAP2, ARPP19

Column: mmc1.pdf-22-ENSG00000178764
Genes (113): INTS5, PAIP2, TBCC, RSBN1, TMEM147, PABIR1, COPS2, PPID, PUM1, TPD52, STAM2, SKIC3, CPNE1, BTF3, RRN3, CBX6, CEBPZOS, EEF1D, WASF1, DYNC1LI1, CINP, JMJD1C, METTL2B, GOT2, NMT1, USF2, MRPL43, SPG7, PJA2, KCTD18, CCDC97, KPNA6, EIF2D, POFUT2, LATS1, MAP3K7, ZMYM2, HGSNAT, MTX3, SETX, ARAF, HDAC11, ZFAND6, SYNRG, BTRC, ARHGAP35, AGPAT2, ATP6V1D, ARNT, HIRA, RNF20, VPS53, ENTPD4, STK24, DHX15, CUL4A, RNF10, TMEM161A, BICD2, MTCH1, ALG1, MTAP, SCAP, TCEAL4, ZNF217, ZNF268, DHX36, WDR13, ZNF142, VPS18, CAMKK2, CTDNEP1, PIGO, INTS8, RPL15, BTN2A1, ZNF511, GUF1, ELOA, SPSB3, ZDHHC2, MKKS, RABEP1, CLPTM1, HSD17B4, USP25, GTF2E2, VPS37A, TCEA2, RRAGA, CLIP1, POLG, PMPCB, SEC63, PEX1, NKIRAS2, CUL1, THUMPD3, GRIPAP1, TRIP11, FBXO28, PPP1R13B, MEAF6, RPS6KC1, DNAJB12, UBR2, UBXN7, ZNF609, GNPDA1, TRAPPC10, TMEM184B, CUL3, CSDE1
